Gene lists read by software from the paper's tables and supplementary files (Rummagene). Names were converted to human gene symbols, whatever the organism studied; row order is not kept.

Genes (64): DLG2 NEFL AGAP2 CRIPT HOMER1 GRIN2A MPDZ CIT GRM1 ATP2B4 CDH2 DLG4 RAF1 PDPK1 YWHAG KALRN AKAP9 NEK6 APPL1 HRAS GRIN1 CASK ARVCF DNM1 ARHGAP32 DLG1 YWHAH MYO5A CACNG2 LMNB1 PRKCE PRKCG PRKCB CTTN PLCG1 IRS1 GRIA2 CLTC SNAP25 CAMK2B GSK3B DLGAP1 PTPN11 GSN GAP43 GIT1 CTNNB1 DLGAP2 SRC DLG3 GRIN2B MAPK3 NSF PIK3CA CAMK2A GRIA1 FUS GRM5 ACTN2 AKAP5 GRB2 YWHAE ACTN4 PTK2B
Column: pone.0019011.s009.xls-table1-Gene_1
Caption: be expected by chance (rank sum P = 0.0034, see Supporting Information S1 and **Datasheet S8**)  Table 1: List of protein-protein interactions used in linear regression analysis (see section 3.8 of the supplementary information). Table 2: Lists for each gene the number (calculated using Table 1) of interactions the protein (encoded by the gene) makes with the 10 hub proteins.(XLS)  Click here for additional data file

Genes (68): NF1 PRKAR2B SYNGAP1 PIK3CA NSF RAC1 GRIA1 TJP1 PRKCE GRIN2B INA CAMK2A NEFL PTK2B PLCB3 NHERF1 HRAS DLGAP1 STX1A GRB2 DNM1 PTPN11 LIN7A DLGAP2 PPP2CA KALRN DLG3 ACTN4 CAMK2B MYO5A PLCG1 ATP1A1 NOS1 DLGAP3 HOMER1 CASK DLG2 RAB6A SHANK2 SRC GRIN2A DLG4 ARHGAP32 NEFM CTNNB1 PDPK1 DISC1 GRIN1 YWHAH DLG1 SNAP25 YWHAG GSN PRKCB YWHAE MPDZ SIPA1L1 YWHAZ GSK3B GRIK2 RAF1 MAPK3 STXBP1 MPP2 GRIA2 PRKCG PPP3CA IRS1
Column: pone.0019011.s009.xls-table1-Gene_2

Genes (78): DLGAP1 ARHGAP32 NOS1 YWHAZ AKAP9 CACNG2 CRIPT PTPN11 PPP3CA SIPA1L1 PIK3CA SYNGAP1 LIN7A CIT GSN LMNB1 MPP2 ACTN4 ARVCF ACTN2 INA STXBP1 MPDZ FUS DNM1 GRM5 HOMER1 NF1 IRS1 PTK2B TJP1 PRKCE RAC1 PRKCG GAP43 DLGAP3 AKAP5 ATP1A1 SRC PPP2CA PLCB3 AGAP2 GRIK2 CDH2 NSF RAB6A NEFM APPL1 NHERF1 NEFL YWHAH YWHAG HRAS ATP2B4 GIT1 NEK6 CLTC MAPK3 GRB2 GSK3B CASK DLGAP2 DISC1 PDPK1 SNAP25 YWHAE CAMK2A SHANK2 MYO5A CAMK2B STX1A PRKCB PRKAR2B RAF1 PLCG1 KALRN CTTN CTNNB1
Column: pone.0019011.s009.xls-table_2-gene

Genes (10): GRIA2 GRM1 GRIN2A DLG1 GRIN2B GRIN1 DLG3 DLG4 GRIA1 DLG2
Column: pone.0019011.s003.xls-Sheet2-Gene; pone.0019011.s003.xls-Sheet6-Gene; pone.0019011.s003.xls-Sheet6-Protein; pone.0019011.s004.xls-RandSuperprotein-Unnamed_0; pone.0019011.s004.xls-RandSuperprotein11Subregions-Unnamed_1; and 3 more
Caption: exhibit very low frequency compared to the common variants found in all (see supplementary **datasheet S2**)  nsSNP name, chromosomal locus, frequency in each cohort, functional annotation, and scoring for each nsSNP. All nsSNPs have also been deposited in G2Cdb1 and dbSNP2.(XLS)  Click here for additional data file

Genes (241): SYT3 PPP2CA GRM5 DSG1 SIPA1 DUSP4 LDHB CAPZB PRKCB RAF1 COMT PLP1 ZDHHC24 PPP3CA IRS1 RPL13 CACNA2D2 SLC25A4 PTPN5 YWHAE MAPRE3 PFKL SLC25A12 MAPK10 SYNJ1 VDAC1 GRIA2 VEGFA MPDZ IGSF9 PLCB1 CRIPT LIN7A STK39 MAP2K3 ATP5F1A CSE1L EHMT2 USP5 PLCG1 PRKAR2B ARPC2 CASK GNB4 PPP2R1A ATP1A3 RPL7 NF1 PTK2B GRM1 TP53I13 DLGAP3 TRAF7 RPL13A YWHAH PAXBP1 KLC2 NHERF1 SPTBN1 PPP1CC TJP1 DUSP2 YWHAQ DUSP8 RNASEH2A KALRN RAB2A CALM1 GRIN2B YWHAG DUSP5 DBN1 MAPK8IP1 AGAP2 TAGLN2 SPINK5 PRDX1 HRAS CAPZA2 CTTN MBP RAN GNB2 TXNRD2 DLG1 DLAT HSPA1L RAB6A SHANK3 DLG4 ARVCF ATP1A1 ADAP1 GET4 ARNT AKT2 PLCB3 GIT1 SERPINA3 GRIN1 MLST8 DUSP19 PTPN11 GRB2 ARPC3 RAC1 CDH2 LGI1 PCNX3 ACTN4 GNB1 ARHGAP32 BORCS5 TP53 INA ARF3 PDPK1 JARID2 PRKCG SNAPC2 SLMAP NEK6 RALA CDKL5 AKAP5 DAOA AKAP9 SLC1A2 BSN LCA5 ACR GLUL ALDOC STXBP1 MAP2 ACO2 NRG1 GSK3B LDHA DTNBP1 MYH7 CACNG2 RAP2A PRKACB APPL1 HSPA1B RGS4 CDK4 CAMK2A LMNB1 DISC1 FUS SIPA1L1 RPS6KA3 ATG16L1 GRIK2 CAMK2B CTNNB1 DPYSL2 PRKCE SLAMF9 PSMB7 PRDX6 DUSP7 DOCK3 FABP5 ATP2B4 DLG3 MPP2 MAPK1 ATP5F1C SHANK2 NOS1 PIK3CA PDLIM2 SLC44A4 RAB37 RTN1 ARC TSR1 FGD4 CALB1 SNAP25 DUSP9 SYNGR1 MAP2K7 NSF LRRC8E ACTN3 SMG6 YWHAZ PLXNA2 SRC ZBTB12 MPP3 MYH9 DLG2 GRIA1 TP53BP1 GRIN2A DUSP16 DNM1 ANKRD13B GNAS GSN MAPK3 SLC25A22 CLTC SYNGAP1 PRDX2 MOG STX1A DLGAP1 PLA2G4A UMPS GOT2 VDAC2 GAP43 SRR NEFM DLGAP2 MYH10 EFNB3 NDUFV2 MAP2K1 MYO1B SORBS3 PKLR ACTN2 MYO5A HOMER1 ZRSR2 PPP5C FLNA MAP2K2 TTLL3 CIT SYT1 NEFL GRK6 DUSP1
Column: pone.0019011.s008.xls-Sheet1-Gene
Caption: wider set of 169 MASC genes and 96 other candidates (see datasheets S6 and **S7**)  Fisher's exact test of association for each tag-SNP.(XLS)  Click here for additional data file

Genes (253): SRC PLCG1 SPINK5 LDHA LCA5 GRIN2B NEFL NEK6 HSPA1A KCNK4 ATP5F1A GNB1 GRB2 SRR ANKRD13B LMNB1 MPDZ DLGAP1 RAB2A TTLL3 GIT1 FGD4 DLG4 CSE1L CLTC PLXNA2 RAB3A TP53I13 GSK3B EHMT2 CTSF ZBTB12 CACNG2 SERPINA3 MPP2 DTNBP1 SLC25A12 MAPK3 PTK2B DLGAP2 TXNRD2 NHERF1 DUSP7 PRKAR2B GRIA2 ACTN2 COX19 ACTN3 SYNGAP1 DNM1 RPL13 AGAP2 MAP2 GRM1 MAPRE3 HOMER1 MOG VEGFA KALRN MAPK8IP1 LGI1 CALB1 AKAP9 ACO2 ACR CASK NEFM ADAP1 AKAP5 LDHB DOCK3 MAP2K1 SIPA1 SLC25A4 YWHAQ RPL13A DUSP9 DBN1 ALDOC CACNA2D2 IGSF9 PIGF PPP2CA GRIN1 CDH2 RAC1 CTNNB1 DLG3 TP53BP1 ARVCF HRAS LRRC8E KLC2 VDAC2 ATP6V0D1 ARC PLCB1 PTPN11 MAP2K2 PRDX6 YWHAZ PRDX1 SLC44A4 FABP5 CAPZB RGS4 USP5 SYNGR1 AKT2 FUS RALA CUTA PPP5C JARID2 SLC25A22 ARPC3 NSF EFNB3 BSN PRKCG ACTN4 SHANK3 INA SYT3 SLMAP CALM1 DUSP19 DAOA LIN7A SMG6 PKLR SYNJ1 PIK3CA GNB4 PPP2R1A DLGAP3 MAP2K3 SLAMF9 ZRSR2 PDPK1 GNAS DUSP4 GSN MYH7 YWHAE DLG2 DUSP1 NRG1 UMPS GPR137 PTPN5 PSMB7 SLC1A2 SNAP25 PPP1CC TP53 CAMK2A YWHAG CIT DUSP2 IRS1 PRDX2 RNASEH2A CTTN MAPK10 ARPC2 RAB37 YWHAH CDK4 RPL7 TSR1 PRKCE BORCS5 PLP1 HSPA1B WRAP53 SPTBN1 MAPK1 ATG16L1 GET4 PLA2G4A MYO5A GNB2 CRIPT TAGLN2 PHF1 SYT1 APPL1 HSPA1L MAP2K7 PRKACB ATP5F1C STK39 RAF1 GLUL TJP1 NOS1 GRIK2 NF1 ATP6V1A DLAT GRM5 DSG1 GRIA1 NDUFV2 ARNT PPP3CA SNAPC2 DUSP5 MYH9 STXBP1 PAXBP1 SMIM12 RAP2A ATP2B4 TMEM214 RAN DLG1 SHANK2 MBP GOT2 RTN1 PRKCB PCNX3 GRIN2A VDAC1 PFKL RPS6KA3 ATP1A3 CAMK2B DUSP8 ZDHHC24 DUSP16 STX1A DPYSL2 SORBS3 FLNA RAB6A GRK6 MPP3 CDKL5 SIPA1L1 CAPZA2 MYH10 ARF3 PLCB3 MYO1B TRAF7 COMT ATP1A1 GAP43 DISC1 PDLIM2
Column: pone.0019011.s007.xls-tagSNP_classification_with_omim-Gene_Symbol
Caption: Tag-SNPs within a wider set of 169 MASC genes and 96 other candidates (see **datasheets S6**)  List of genes tagged for genotyping with permutation test p-value for each gene and rank.(XLS)  Click here for additional data file

Genes (250): IGSF9 SLC25A12 TTLL3 GNB4 RPL13A PRKACB DISC1 ARNT GRM5 ARPC2 DLG1 PFKL LDHB RAC1 RAF1 MPP2 LGI1 MYH10 LMNB1 MYH9 CAPZA2 ANKRD13B ACTN2 CTSF ALDOC RTN1 GRIA1 GRIA2 NEK6 TJP1 PLP1 VEGFA AKAP5 DUSP4 MBP DLAT CALB1 RAB37 ARPC3 ARHGAP32 INA GRM1 STXBP1 DAOA YWHAZ NDUFV2 DSG1 RAB6A PLCB3 GAP43 PAXBP1 GRB2 VDAC1 ARF3 FGD4 SLC25A22 ATG16L1 NSF CAMK2A DLGAP3 CSE1L PPP3CA PCNX3 CTNNB1 GLUL SYNJ1 MPP3 GIT1 IRS1 NEFM STX1A PRKCE EHMT2 TP53 ACR PTPN5 MAP2K2 GRIK2 PRDX1 NRG1 GNB1 NHERF1 TRAF7 PTK2B ACTN4 FABP5 GRK6 LRRC8E RNASEH2A DUSP16 MAPK1 PLXNA2 GOT2 SMIM12 DBN1 PPP5C CACNA2D2 ZDHHC24 ZBTB12 SYNGR1 CACNG2 MPDZ CLTC SERPINA3 YWHAE HSPA1L TP53BP1 GSK3B STK39 JARID2 SMG6 HOMER1 CAMK2B SIPA1 KLC2 PLCB1 SYNGAP1 KCNK4 RGS4 TSR1 DNM1 PDLIM2 CUTA SYT3 DUSP1 MYO5A DLG4 YWHAH ATP1A1 CASK PRKCB MAP2 MYL12B DLGAP2 DUSP7 PPP1CC TMEM214 LIN7A AKT2 FUS TXNRD2 SNAPC2 DTNBP1 DLG3 HSPA1A MAPK8IP1 SRC MYH7 MAP2K1 PRKAR2B USP5 RALA CTTN ZRSR2 WRAP53 MAPK3 APPL1 YWHAG DUSP19 RAN PRDX6 PLCG1 PRDX2 SLC25A4 GNB2 PSMB7 CDH2 UMPS SLC1A2 ADAP1 GPR137 DUSP6 PHF1 BSN RPL7 HSPA1B RAP2A ATP5F1A PIGF SHANK2 DLGAP1 RAB3A PTPN11 DUSP8 DUSP2 MOG RPL13 BORCS5 GRIN1 CRIPT ATP2B4 PPP2CA ATP6V1A SRR YWHAQ DUSP9 PDPK1 SYT1 VDAC2 MLST8 MAPK10 DLG2 KALRN DUSP5 COMT RAB2A MAP2K3 ARC LCA5 FLNA NOS1 ARVCF ATP6V0D1 MAPRE3 SPINK5 GSN CDKL5 SPTBN1 PIK3CA SIPA1L1 ACO2 ATP5F1C EFNB3 TP53I13 CAPZB ATP1A3 PKLR PLA2G4A PRKCG SLAMF9 RPS6KA3 SORBS3 HRAS PPP2R1A TAGLN2 MAP2K7 GRIN2A AGAP2 CIT GNAS CDK4 SLMAP LDHA MYO1B DOCK3 SNAP25 AKAP9 DPYSL2 CALM1 NF1
Column: pone.0019011.s007.xls-tagSNP_classification_with_omim-Ensembl

Paper: PMC3084736
